Paper: PMC11300235
Gene lists read by software from the paper's tables and supplementary files (Rummagene). Names were converted to human gene symbols, whatever the organism studied; row order is not kept.

Column: ftox-06-1389160.nxml-TABLE_2-Gene_symbol
Genes (10): CYP11A1, CYP27A1, CYP2C19, CYP2C8, CYP2C9, CYP3A5, CYP3A7, ELOVL6, UGT1A1, UGT1A6
